Paper: PMC4627903
Source: Rummagene, which extracts columns of genes from supplementary tables. Genes are given as human symbols even where the study used another organism, and not in the table's order.

Column: v1.xml-Table_III-Skyblue_Module
Genes (17): ABI1, ANGPTL5, CBR1, DMKN, FGD1, GNRH1, HOMER3, HSPA12A, PRG4, PROCR, RAI2, SAMD9L, SBSN, TPMT, TPR, TRH, WLS

Column: v1.xml-Table_III-Unnamed_2
Genes (25): ABCC2, ADH1B, AGTR1, AIF1L, ANGPTL5, ASPA, CFD, CILP, DENND2A, DMKN, DNM1, F10, FOLR3, G0S2, GSN, HSPA12B, LAMB3, PRG4, RAI2, RASL12, SBSN, SCARA5, SELENOP, TMT1A, TPPP3
